Paper: PMC13540217
Gene lists read by software from the paper's tables and supplementary files (Rummagene). Names were converted to human gene symbols, whatever the organism studied; row order is not kept.

Column: KMAB_A_2722707_SM3293.docx-0-Peptide
Genes (10): SP7 PRAME SP9 SP6 SP2 SP3 SP4 SP8 SP5 SP1
